Paper: PMC9508470
Source: Rummagene, which extracts columns of genes from supplementary tables. Genes are given as human symbols even where the study used another organism, and not in the table's order.

Column: mmc4.xlsx-Sheet1-gene
Caption: Supplementary data 4
Genes (511): NR4A1, METTL26, YBX1, HLA-A, PLD4, DAB2, ATP5MG, MRPL27, TMEM258, HLA-DQB2, ATP1B3, LAP3, HMGN2, PCBP2, TXN, PKIB, TSPAN4, ZNF331, CUTA, PKM, CREM, SPTLC2, RPS8, GMFG, MT-CO2, ATP5MC1, GFAP, TREM2, HLA-C, NICOL1, CST3, HLA-DQA1, KRTCAP2, RNF144B, ID2, DBI, SELENOP, SP3, CAP1, OAZ1, NOP53, RPL18, PFDN5, RPL18A, EIF3A, RPL8, YBX3, HLA-B, NAMPT, CCL2, FTH1, DSE, HINT1, HLA-DPA1, APOE, MRC1, PCBD1, RPS18, RPS25, IL1A, RPL13, RNF130, IGFBP4, DUT, APOC2, ST6GAL1, ADORA3, S100A6, RGS18, ATP5MJ, COPS9, PTPA, RPL23, GSTM2, NDUFB2, IQGAP1, ATP5F1A, THBS1, ACY3, FXYD6, CTSH, KRT10, CCL4, NLRP3, COA8, CKLF, SNU13, PLP1, RPL21, ATP5PF, ATP5F1B, NAA20, TMSB10, RPS29, SSU72, MT-CYB, RPL35, ATP5MK, H3-3A, COPE, SCIN, POLR2L, RPL12, UQCRB, ANAPC11, PADI2, BLOC1S1, CHKB, FILIP1L, VEGFA, SLC44A2, C12orf75, IFI27, HLA-DRA, PLBD1, GADD45B, RPL27A, CSTA, PPIA, IFITM2, SRGAP1, RNASE1, JMJD6, NDUFB11, RGS2, CD14, RIN2, H2AC19, RPL23A, NCF1, SRGAP2C, COX14, AP2S1, RPL31, RPS9, HAVCR2, BSG, FKBP2, TMEM119, RPL37, PTPRE, SNRPD1, RPL14, MXD1, MT-ND5, PRELID1, RNASET2, TIMP1, PPA1, UQCR10, PNRC1, BTG2, RPS27, AIF1, CLU, MPEG1, ATP5MC3, ARPC1B, RPLP2, FRMD4B, GLIPR1, DRAM2, EIF3C, IQGAP2, HSBP1, AHR, CARD16, RPS12, RPS14, RTL8C, GLDN, RPL30, DAGLB, PRSS8, NENF, VAMP8, FCGR1A, EEF1D, SLC25A6, SYNDIG1, SAMHD1, BLVRB, SMIM26, RPS26, RPS20, TYMP, TAX1BP3, PLAUR, LGALS3, COXFA4, RPL34, TNFSF13B, BTF3, F13A1, ALDOA, IPCEF1, TXNL4A, RPL28, SPRY1, ATP5F1C, ALDH1A1, NDUFB7, LITAF, FAU, NDUFA3, PAXX, RPL36A, SERF2, CCNI, SELPLG, VSIR, TIMM13, EPB41L2, TXNIP, FCGRT, CD53, NDUFS5, MZT2B, RPL24, ID3, IFITM3, ATP5ME, RPL36, CCL3L3, PDK4, PSMB3, OTULINL, MS4A4A, TUBB, EDF1, LSM4, CRYL1, RBX1, GCSH, MKNK1, FPR1, LST1, ADGRG1, CHPT1, BIN1, RACK1, PMF1, TUBA1B, FCHO2, RPS19, BST2, CD163, BEX3, TOMM7, ACTB, MAFB, EIF4A1, PRMT9, SLC38A2, GSTM4, RPLP1, ABL2, RPL41, SLC40A1, CD48, IFI6, WDR83OS, DHRS9, VMO1, SOCS6, SPARCL1, CCL4L2, MT-ND1, H2AZ1, CSF1R, CEBPD, LGALS1, H3-3B, RNASE6, ARL4C, ATP5F1E, H1-10, SEC61B, MICOS13, H2AZ2, ANXA2, C1QA, AHNAK, EGR3, RPL29, MARCHF1, CD83, COX7B, FAM174C, DHRS3, RPL35A, IFNGR1, TMEM123, SELENOK, RPL15, SRP14, CD74, CXCL3, ZFP36L2, RPL38, DDX5, ATP5F1D, TMA7, SERP1, FABP4, ARPC5, FGL2, BTG1, GIMAP4, RPS16, IL6ST, P2RY12, S100A9, PDPN, SH3BP5, SKP1, ARL6IP4, CCL3, MS4A6A, CLEC2B, YWHAH, MARCKSL1, AP2M1, DUSP23, ATP5PD, NBDY, RPL27, NDUFA11, C1orf162, MYL12A, YPEL3, RPL10, WWP1, S100B, RBM39, RPL26, RPL11, RPL32, SSR4, WARS1, CPM, GUK1, PCBP1, VIM, HLA-DMA, B2M, MTDH, SAP30, A2M, RHEB, GLRX5, ALOX5AP, JPT1, ELOB, NPC2, RGS16, MT-CO3, DMAC1, CYBA, ATP5MF, REX1BD, TNF, COX6C, MBP, CCL5, PLK3, OLR1, MZT2A, SPP1, EPSTI1, BHLHE41, MCM2, AP1S2, COX5B, RPS23, A1BG, PSMB6, ACP5, CALHM6, NEDD9, BLVRA, HLA-DMB, PFN1, ADAM28, MIF, FNBP1, SIGLEC8, COMMD6, DPYD, RPS2, MRPS12, UBL5, HERPUD1, POLR2F, SUB1, RBPJ, RPS21, TYROBP, NDUFAF8, CYBB, NDUFA1, EEF2, AP1S1, COX7C, GOLIM4, EMP3, NDUFB4, YIF1A, HLA-DRB1, UQCC5, APRT, SNX10, CD44, POMP, EGR1, RPS15A, CEBPB, SERPINE1, RBP7, LY6E, GRN, TMEM176B, UQCRH, RPS17, ITGAX, H2AC18, POLE4, RPL37A, INSIG1, HLA-DQB1, ISG15, C6orf62, PLTP, UBA52, MS4A7, RPS28, NIPSNAP2, RPS13, CX3CR1, LY96, LSM7, MT-ND3, SNRPG, OST4, ATP5PO, MRAP, RPL22, NMB, HEXA, MT-CO1, ADRB2, CTSS, TRIR, EGR2, RPL6, NDUFB1, SNX3, RPS15, LILRB4, NBEAL1, EIF2AK1, SLC2A5, SOCS3, CRYAB, NFKBID, ANXA1, ATP5MC2, COX6B1, FXYD5, BRI3, RPL13A, ZNF428, MT-ND4, CXCL2, GSTP1, RAC1, TGFBI, EID1, RPS7, CCL4L1, AREG, CHLSN, MT-ATP6, PPDPF, CCL3L1, PTMA, COX8A, NDUFS6, S100A10, MT3, LYZ, S100A4, HLA-DPB1, RPS24, STMP1, MT-ND4L, SEC61G, TMEM14B, CH25H, RPS3, ARHGAP18, PHGDH, MT-ND2, UQCRQ, DAPK1, CFD, YWHAB, RPL39, CYFIP1, UQCR11, C1QC

Column: mmc2.docx-2-Supplemental_Table_3_Top_50_genes_upregulated_in_the_high_or_low_ImmuneScore_group
Caption: Supplementary data 2
Genes (51): L1CAM, HLA-DOA, SYT4, SCIN, SERPINA1, ALOX5AP, IQSEC3, GABRA1, CHI3L2, HLA-DQA1, FPR1, FCGBP, SYT13, SNCB, MYT1L, HLA-DPA1, HRH3, MARCHF4, TRIM67, SLC11A1, HLA-DRB1, FCGR3A, KCNC2, ANKRD22, RNASE2, MS4A6A, CHGA, GBP2, PCSK2, SPOCD1, VSIG4, CPLX2, CD74, HLA-DRA, NEFL, INA, DDN, ID1, SCRT1, SNAP25, SVOP, CACNG2, HLA-DRB5, CHI3L1, HLA-DPB1, GABRG2, GRIN1, CAMK2A, C3, CD163, VSTM2A

Column: mmc2.docx-3-Supplemental_Table_4_Top_50_genes_upregulated_in_the_high_or_low_StromalScore_group
Caption: Supplementary data 2
Genes (51): HLA-DPB1, LHX5, CD74, SVOP, FCGBP, ID1, HLA-DRA, ANXA1, HLA-DRB1, HLA-DRB5, MARCHF4, HLA-DOA, PDPN, CCL2, MYT1L, SERPINA1, INA, CHI3L2, LTF, CXCL10, SCIN, SCRT1, KCNIP2, CD163, ACTL6B, CHGB, GABRG2, HLA-DPA1, CHI3L1, SPOCD1, XKR7, FCGR3A, TRIM67, GRIN1, SNCB, CPLX2, VSTM2A, HRH3, RNASE2, C3, SYT4, L1CAM, CHGA, CACNG2, RTP5, AMER3, CP, NSG2, HLA-DQA1, HLA-DQA2, PCSK2
